Paper: PMC7557101 (part 1 of 2)
Source: Rummagene, which extracts columns of genes from supplementary tables. Genes are given as human symbols even where the study used another organism, and not in the table's order.

Column: 12944_2020_Article_1390.nxml--Unnamed_0
Caption: DEG results of hub genes are presented in Table **1**  DEG results of hub genesCYP2C9UGT1A6INSDGAT1HPGDSLPL
Genes (6): CYP2C9, DGAT1, HPGDS, INS, LPL, UGT1A6

Column: 12944_2020_1390_MOESM1_ESM.xlsx-detail-Gene
Caption: lipid-specific keywords (fatty acyls, glycerolipids, glycerophospholipids, sphingolipids, sterol lipids, prenol lipids, saccharolipids, and polyketides), 2**1**  Additional file 1:
Genes (19): AACS, AADAT, ABHD3, ACAA2, ACHE, ACOT2, ACOT8, ACSL1, AGK, AGPAT1, AKR1A1, AKT3, CEL, CYP3A7-CYP3A51P, HMGCL, NPC2, NR1H3, PLA2G4B, SPTLC1

Column: 12944_2020_1390_MOESM1_ESM.xlsx-detail-Unnamed_3
Caption: lipid-specific keywords (fatty acyls, glycerolipids, glycerophospholipids, sphingolipids, sterol lipids, prenol lipids, saccharolipids, and polyketides), 2**1**  Additional file 1:
Genes (24): ABCA1, ABHD4, ACAA1, ACOT2, ACOT7, ACSL3, ADCY1, ADPRM, AGPAT1, AGPAT2, CAMKK2, CEPT1, CERS1, CETP, CPT1C, CYP46A1, EBP, ECI2, HMGCS1, LPCAT3, PLAAT3, PTGES3, SORBS1, UGT2B11

Column: 12944_2020_1390_MOESM1_ESM.xlsx-detail-Unnamed_4
Caption: lipid-specific keywords (fatty acyls, glycerolipids, glycerophospholipids, sphingolipids, sterol lipids, prenol lipids, saccharolipids, and polyketides), 2**1**  Additional file 1:
Genes (22): ABCB11, ACAA2, ACHE, ACOT4, ACOT7, ACSL4, ADCY2, ADH1A, AGPAT1, AGPAT2, CEL, CEPT1, CPT1A, CYP2R1, HMGCS2, NEU3, PLA2G4E, PLAAT3, PPARGC1A, SLC27A5, STARD3, UGT2A1

Column: 12944_2020_1390_MOESM1_ESM.xlsx-detail-Unnamed_5
Caption: lipid-specific keywords (fatty acyls, glycerolipids, glycerophospholipids, sphingolipids, sterol lipids, prenol lipids, saccharolipids, and polyketides), 2**1**  Additional file 1:
Genes (23): ABCB4, ACADL, ACAT1, ACP6, ADH1B, AGPAT2, AGPAT3, AKR1C4, CDS1, CEL, CGA, CHUK, CPT1B, CYP24A1, CYP4F8, DEGS2, FASN, HACD2, OSBPL5, PLB1, PLD4, SLC27A4, THEM4

Column: 12944_2020_1390_MOESM1_ESM.xlsx-detail-Unnamed_6
Caption: lipid-specific keywords (fatty acyls, glycerolipids, glycerophospholipids, sphingolipids, sterol lipids, prenol lipids, saccharolipids, and polyketides), 2**1**  Additional file 1:
Genes (25): ABCC1, ACAA1, ACADM, ACAT2, ACER1, ACOT4, ACSBG1, ADCY3, ADH1C, AGK, AGPAT3, AGPAT4, CLPS, COMT, CPT1C, CPT2, CYP1A2, CYP27B1, CYP2U1, CYP7A1, MGLL, PEMT, PLA2G4E, PLA2G4F, SLC27A2

Column: 12944_2020_1390_MOESM1_ESM.xlsx-detail-Unnamed_7
Caption: lipid-specific keywords (fatty acyls, glycerolipids, glycerophospholipids, sphingolipids, sterol lipids, prenol lipids, saccharolipids, and polyketides), 2**1**  Additional file 1:
Genes (25): ABCA1, ABCC3, ACADS, ACSL6, ADCY5, AGPAT1, AGPAT4, AKR1A1, APOA5, CDIPT, CPT1A, CPT1C, CYP1A1, CYP27A1, CYP2C19, CYP51A1, CYP8B1, ECHS1, ENPP6, HADHA, MOGAT1, NEU4, OXCT1, PLA2G2D, PLA2G4E

Column: 12944_2020_1390_MOESM1_ESM.xlsx-detail-Unnamed_8
Caption: lipid-specific keywords (fatty acyls, glycerolipids, glycerophospholipids, sphingolipids, sterol lipids, prenol lipids, saccharolipids, and polyketides), 2**1**  Additional file 1:
Genes (26): ABCA1, ABCD1, ACADVL, ADH4, AGPAT2, AKR1B1, CDIPT, CPT1B, CYP1A2, CYP27A1, CYP2C8, DHCR7, EHHADH, FABP1, FADS1, HACD2, HMGCLL1, LYPLA1, MCAT, PLA2G4D, PLAAT3, PLB1, PLIN2, PNLIPRP3, PRXL2B, SGPP2

Column: 12944_2020_1390_MOESM1_ESM.xlsx-detail-Unnamed_9
Caption: lipid-specific keywords (fatty acyls, glycerolipids, glycerophospholipids, sphingolipids, sterol lipids, prenol lipids, saccharolipids, and polyketides), 2**1**  Additional file 1:
Genes (26): ABHD3, ACAA1, ACACA, ACAT2, ADCY6, ADH5, AGPAT1, AGPAT3, AGRP, ALDH1B1, AMACR, BDH2, CDS1, CPT1C, CYP1B1, CYP2C9, DHCR24, FABP2, HACD2, HACD4, MBOAT2, PCSK9, PLB1, PLD3, SGMS2, THEM5

Column: 12944_2020_1390_MOESM1_ESM.xlsx-detail-Unnamed_10
Caption: lipid-specific keywords (fatty acyls, glycerolipids, glycerophospholipids, sphingolipids, sterol lipids, prenol lipids, saccharolipids, and polyketides), 2**1**  Additional file 1:
Genes (26): ABHD4, ACACB, ACO2, ACOX1, ACSL1, ADCY7, ADH6, AGPAT2, AGPAT4, AKT1, ALDH2, BDH1, CDS2, CERS3, CPT1A, CYP2B6, CYP2E1, CYP3A7, FDFT1, GLYCTK, HADHA, HSD17B4, LDLRAP1, LPCAT4, PLA2G2D, PLA2G2E

Column: 12944_2020_1390_MOESM1_ESM.xlsx-detail-Unnamed_11
Caption: lipid-specific keywords (fatty acyls, glycerolipids, glycerophospholipids, sphingolipids, sterol lipids, prenol lipids, saccharolipids, and polyketides), 2**1**  Additional file 1:
Genes (26): ABHD5, ACOT2, ACSL3, ACSL5, ADH7, AGPAT5, AKT2, ALDH3A2, ANGPTL3, CHAT, CPT1B, CYP2C19, CYP2E1, CYP2J2, CYP39A1, GOT2, GPAT4, HADHB, HSD17B12, KDSR, LIPA, MGLL, OXCT2, PLA2G2C, PNPLA6, TMEM86B

Column: 12944_2020_1390_MOESM1_ESM.xlsx-detail-Unnamed_12
Caption: lipid-specific keywords (fatty acyls, glycerolipids, glycerophospholipids, sphingolipids, sterol lipids, prenol lipids, saccharolipids, and polyketides), 2**1**  Additional file 1:
Genes (23): ACOT8, ACSL1, ACSL4, ADCY8, ALDH7A1, ALPI, BAAT, CERS6, CHAT, CHKA, CPT1A, CPT2, CYP2C8, CYP3A4, DGKK, HACD3, HADH, LSS, MYLIP, NPC1L1, OXSM, PLA2G3, PLA2G4F

Column: 12944_2020_1390_MOESM1_ESM.xlsx-detail-Unnamed_13
Caption: lipid-specific keywords (fatty acyls, glycerolipids, glycerophospholipids, sphingolipids, sterol lipids, prenol lipids, saccharolipids, and polyketides), 2**1**  Additional file 1:
Genes (23): ACOX1, ACSL3, ADCY9, ALDH9A1, ALOX15, APOA1, ARF1, CHKB, CPT1B, CYP2C9, CYP3A5, CYP7A1, ELOVL2, FASN, GALC, GPAT2, HACD4, NSDHL, OLAH, PLA2G2D, PLA2G2E, PLAAT3, SCP2

Column: 12944_2020_1390_MOESM1_ESM.xlsx-detail-Unnamed_14
Caption: lipid-specific keywords (fatty acyls, glycerolipids, glycerophospholipids, sphingolipids, sterol lipids, prenol lipids, saccharolipids, and polyketides), 2**1**  Additional file 1:
Genes (25): ACAA1, ACSBG1, ACSBG2, ACSL1, ACSL4, ADORA1, AKR1D1, APOA1, APOA2, ARF3, AWAT2, CHKA, CHPT1, CPT2, CYP2E1, CYP7A1, CYP8B1, HSD17B7, MBOAT1, MECR, PECR, PLA2G1B, PLA2G4D, PLA2G4F, SGMS1

Column: 12944_2020_1390_MOESM1_ESM.xlsx-detail-Unnamed_15
Caption: lipid-specific keywords (fatty acyls, glycerolipids, glycerophospholipids, sphingolipids, sterol lipids, prenol lipids, saccharolipids, and polyketides), 2**1**  Additional file 1:
Genes (23): ACAA2, ACSBG1, ACSL4, ACSL6, ADRB1, APOA4, AWAT2, BAAT, CEL, CHKB, CRLS1, CYP11A1, CYP27A1, CYP2J2, CYP4A11, DGKA, GBA1, GDPD1, HSD17B12, HSD3B7, MSMO1, PLA2G2A, PLA2G2D

Column: 12944_2020_1390_MOESM1_ESM.xlsx-detail-Unnamed_16
Caption: lipid-specific keywords (fatty acyls, glycerolipids, glycerophospholipids, sphingolipids, sterol lipids, prenol lipids, saccharolipids, and polyketides), 2**1**  Additional file 1:
Genes (23): ACACA, ACOX2, ACSL5, ACSL6, ADRB2, APOB, BCHE, CYP11B1, CYP4A11, DBI, DGAT1, DGKA, DGKB, ECI1, ELOVL5, GLA, HACD3, LYPLA2, MCAT, PLA2G2E, PLA2G4A, PLA2G4D, SC5D

Column: 12944_2020_1390_MOESM1_ESM.xlsx-detail-Unnamed_17
Caption: lipid-specific keywords (fatty acyls, glycerolipids, glycerophospholipids, sphingolipids, sterol lipids, prenol lipids, saccharolipids, and polyketides), 2**1**  Additional file 1:
Genes (24): ACAA1, ACACB, ACSM3, ADRB3, APOC1, BMX, CH25H, CYP11B2, DGAT2, DGKB, DGKG, ECHS1, EHHADH, ELOVL2, EPHX2, GLB1, MOGAT3, MTOR, PLA2G2C, PLA2G2E, PLA2G5, PLD4, SCD, SOAT1

Column: 12944_2020_1390_MOESM1_ESM.xlsx-detail-Unnamed_18
Caption: lipid-specific keywords (fatty acyls, glycerolipids, glycerophospholipids, sphingolipids, sterol lipids, prenol lipids, saccharolipids, and polyketides), 2**1**  Additional file 1:
Genes (24): ACAD10, ACAT2, ACOT1, ACSS1, ADCY4, ALOX12, APOC2, CDIPT, CERS2, CYP17A1, CYP7B1, DGKA, DGKD, DGKH, EHHADH, FABP4, G6PC1, HADHA, PAFAH1B1, PLA2G2C, PLA2G2F, PLA2G4E, PPT1, SQLE

Column: 12944_2020_1390_MOESM1_ESM.xlsx-detail-Unnamed_19
Caption: lipid-specific keywords (fatty acyls, glycerolipids, glycerophospholipids, sphingolipids, sterol lipids, prenol lipids, saccharolipids, and polyketides), 2**1**  Additional file 1:
Genes (22): ACACB, ACAD11, ADH1C, AKT1, ALDH2, ALOX5, APOC3, CDS1, CYP19A1, DGKB, DGKE, DGKQ, ELOVL5, ELOVL6, ENPP7, FABP1, HADHB, MBOAT2, PLA2G12A, PLA2G2C, PLA2G3, TM7SF2

Column: 12944_2020_1390_MOESM1_ESM.xlsx-detail-Unnamed_20
Caption: lipid-specific keywords (fatty acyls, glycerolipids, glycerophospholipids, sphingolipids, sterol lipids, prenol lipids, saccharolipids, and polyketides), 2**1**  Additional file 1:
Genes (23): ACADL, ACER2, ACOT1, ACOX3, ACSL1, ADH7, AKT2, ALOX12B, APOE, CDS2, CYP21A2, DGKD, DGKG, FABP2, GPAT4, HADH, IKBKB, MTTP, PAFAH1B2, PLA2G1B, PLPP4, SCD5, SOAT2

Column: 12944_2020_1390_MOESM1_ESM.xlsx-detail-Unnamed_21
Caption: lipid-specific keywords (fatty acyls, glycerolipids, glycerophospholipids, sphingolipids, sterol lipids, prenol lipids, saccharolipids, and polyketides), 2**1**  Additional file 1:
Genes (22): ACACA, ACADM, ACOX3, ACSL3, ADIPOR2, AKR1C1, ALDH2, ALOX15, APOH, ARSA, CEPT1, DGKE, DGKH, DGKK, ELOVL1, FABP3, FABP4, IRS1, PAFAH1B3, PLA2G2A, PLA2G3, PLA2G6

Column: 12944_2020_1390_MOESM1_ESM.xlsx-detail-Unnamed_22
Caption: lipid-specific keywords (fatty acyls, glycerolipids, glycerophospholipids, sphingolipids, sterol lipids, prenol lipids, saccharolipids, and polyketides), 2**1**  Additional file 1:
Genes (22): ACADL, ACADS, ACSL4, ADSL, AKR1C2, ALDH1B1, ALOX15B, ASAH1, CHAT, DGKG, DGKI, ELOVL4, FABP5, GNAI1, GPAT2, HACD1, JAK2, LCAT, PAFAH2, PLA2G10, PLA2G1B, PLA2G4A

Column: 12944_2020_1390_MOESM1_ESM.xlsx-detail-Unnamed_23
Caption: lipid-specific keywords (fatty acyls, glycerolipids, glycerophospholipids, sphingolipids, sterol lipids, prenol lipids, saccharolipids, and polyketides), 2**1**  Additional file 1:
Genes (22): ACADM, ACADVL, ALAD, ALDH1B1, ALDH9A1, CHKA, DGKH, DGKQ, ELOVL6, ENPP2, FABP6, FADS2, GNAI2, LDLR, LEP, LRTOMT, NEU1, PLA2G12B, PLA2G2A, PLA2G4F, PLA2G5, PLB1

Column: 12944_2020_1390_MOESM1_ESM.xlsx-detail-Unnamed_24
Caption: lipid-specific keywords (fatty acyls, glycerolipids, glycerophospholipids, sphingolipids, sterol lipids, prenol lipids, saccharolipids, and polyketides), 2**1**  Additional file 1:
Genes (22): ACADS, ACAT1, ALDH1A1, ALDH3A2, ALDH9A1, CHKB, DGKI, DGKZ, ELOVL7, FABP7, GNAI3, GPX6, HSD3B1, LEPR, LIPA, MBOAT1, NEU2, PLA2G1B, PLA2G2F, PLA2G4C, PLA2G5, TECR

Column: 12944_2020_1390_MOESM1_ESM.xlsx-detail-Unnamed_25
Caption: lipid-specific keywords (fatty acyls, glycerolipids, glycerophospholipids, sphingolipids, sterol lipids, prenol lipids, saccharolipids, and polyketides), 2**1**  Additional file 1:
Genes (21): ACADSB, ACAT2, ACSL1, AKR1B1, ALDH3A1, ALDH3A2, CHPT1, DGKA, DGKQ, ELOVL3, ETNK1, GNAS, HSD3B2, JMJD7-PLA2G4B, LIPC, NFKB1, PLA2G12A, PLA2G2A, PLA2G2D, PNLIP, SPTLC3

Column: 12944_2020_1390_MOESM1_ESM.xlsx-detail-Unnamed_26
Caption: lipid-specific keywords (fatty acyls, glycerolipids, glycerophospholipids, sphingolipids, sterol lipids, prenol lipids, saccharolipids, and polyketides), 2**1**  Additional file 1:
Genes (21): ACADVL, ACBD4, ACER3, ACSBG1, ACSL3, ALDH3A2, CPNE1, DGKB, DGKZ, ETNK2, FADS2, GGT1, HACD1, HSD11B1, INS, LPA, LPIN1, NFKBIA, PLA2G4A, PLA2G6, PNLIPRP1

Column: 12944_2020_1390_MOESM1_ESM.xlsx-detail-Unnamed_27
Caption: lipid-specific keywords (fatty acyls, glycerolipids, glycerophospholipids, sphingolipids, sterol lipids, prenol lipids, saccharolipids, and polyketides), 2**1**  Additional file 1:
Genes (20): ACAT1, ACBD5, ACSL4, ACSL6, ALDH9A1, AQP7, CPNE3, DGKG, GGT5, GK, GNPAT, HSD11B2, LCLAT1, LPL, NFKBIB, PLA2G10, PLA2G5, PNLIPRP2, PPT2, SMPD3

Column: 12944_2020_1390_MOESM1_ESM.xlsx-detail-Unnamed_28
Caption: lipid-specific keywords (fatty acyls, glycerolipids, glycerophospholipids, sphingolipids, sterol lipids, prenol lipids, saccharolipids, and polyketides), 2**1**  Additional file 1:
Genes (20): ABCG5, ACAT2, ACBD6, ACSBG1, ALDOA, CPNE6, DGKH, GCDH, GK2, GPAM, HPGDS, HSD17B1, INSR, LRP1, NFKBIE, PLA2G12B, PLD1, SMPD4, TECR, TKFC

Column: 12944_2020_1390_MOESM1_ESM.xlsx-detail-Unnamed_29
Caption: lipid-specific keywords (fatty acyls, glycerolipids, glycerophospholipids, sphingolipids, sterol lipids, prenol lipids, saccharolipids, and polyketides), 2**1**  Additional file 1:
Genes (19): ABCG8, ACBD7, ACSL6, AOC3, ASAH2, CPNE7, CYP4A22, DGKQ, FADS1, GK, GLA, GPAT2, HSD17B3, IRS1, LRP2, NPY, PLA2G4C, PLA2G4D, PLD2

Column: 12944_2020_1390_MOESM1_ESM.xlsx-detail-Unnamed_30
Caption: lipid-specific keywords (fatty acyls, glycerolipids, glycerophospholipids, sphingolipids, sterol lipids, prenol lipids, saccharolipids, and polyketides), 2**1**  Additional file 1:
Genes (19): ACAA1, ACER1, APEX1, CRLS1, GK, GK2, GLYCTK, GPAT3, GPX1, HACD4, HSD17B2, JMJD7-PLA2G4B, LIPE, LPCAT2, LRPAP1, PCK1, PHOSPHO1, PLA2G2F, SPHK2

Column: 12944_2020_1390_MOESM1_ESM.xlsx-detail-Unnamed_31
Caption: lipid-specific keywords (fatty acyls, glycerolipids, glycerophospholipids, sphingolipids, sterol lipids, prenol lipids, saccharolipids, and polyketides), 2**1**  Additional file 1:
Genes (18): ACER2, ACOX1, AQP7, CHPT1, CSNK2A1, GBA2, GK2, GLA, GPAM, GPAT4, GPX2, HADHA, MOGAT2, NPC1, NPY, PCK2, PLPP4, STS

Column: 12944_2020_1390_MOESM1_ESM.xlsx-detail-Unnamed_32
Caption: lipid-specific keywords (fatty acyls, glycerolipids, glycerophospholipids, sphingolipids, sterol lipids, prenol lipids, saccharolipids, and polyketides), 2**1**  Additional file 1:
Genes (18): ACER3, ADIPOR1, ANGPTL4, AUH, CERK, CSNK2A2, GPAT2, GPD1, GPD1L, GPX3, HADHB, HSD17B12, MECR, MOGAT3, NPR1, PLA2G12A, PLA2G2F, SLC27A6

Column: 12944_2020_1390_MOESM1_ESM.xlsx-detail-Unnamed_33
Caption: lipid-specific keywords (fatty acyls, glycerolipids, glycerophospholipids, sphingolipids, sterol lipids, prenol lipids, saccharolipids, and polyketides), 2**1**  Additional file 1:
Genes (18): ACAA1, ACHE, BCKDHB, CSNK2B, GPAT3, GPD1L, GPX5, HADH, HSD17B12, HSD17B7, LIPC, LPIN1, NPY1R, PLA2G10, PLTP, PRKAG2, SMPD1, UGT8

Column: 12944_2020_1390_MOESM1_ESM.xlsx-detail-Unnamed_34
Caption: lipid-specific keywords (fatty acyls, glycerolipids, glycerophospholipids, sphingolipids, sterol lipids, prenol lipids, saccharolipids, and polyketides), 2**1**  Additional file 1:
Genes (18): ABHD5, ACADL, ACLY, ACSL5, ANGPTL8, BLVRA, DDHD1, GDPD3, GPAT4, GPD2, GPX7, HACD3, HMGCS2, LPL, PLA2G12B, PLD3, SMPD2, UGT2B28

Column: 12944_2020_1390_MOESM1_ESM.xlsx-detail-Unnamed_35
Caption: lipid-specific keywords (fatty acyls, glycerolipids, glycerophospholipids, sphingolipids, sterol lipids, prenol lipids, saccharolipids, and polyketides), 2**1**  Additional file 1:
Genes (18): ACADL, ACADM, ACOT1, ACSL5, ALDH7A1, BMPR1B, DDHD2, DGAT2, JMJD7-PLA2G4B, LCLAT1, NCEH1, PDE3B, PLA2G15, PLA2G2E, PLA2G7, PRKAG3, UGCG, UGT1A10

Column: 12944_2020_1390_MOESM1_ESM.xlsx-detail-Unnamed_36
Caption: lipid-specific keywords (fatty acyls, glycerolipids, glycerophospholipids, sphingolipids, sterol lipids, prenol lipids, saccharolipids, and polyketides), 2**1**  Additional file 1:
Genes (18): ACADS, ACOT11, APOA1, BPHL, DGAT1, ELOVL2, LCAT, LIPC, LIPF, LPCAT1, PIK3CA, PISD, PLA2G2C, PNLIP, POMC, SORT1, UGT1A8, UGT8

Column: 12944_2020_1390_MOESM1_ESM.xlsx-detail-Unnamed_37
Caption: lipid-specific keywords (fatty acyls, glycerolipids, glycerophospholipids, sphingolipids, sterol lipids, prenol lipids, saccharolipids, and polyketides), 2**1**  Additional file 1:
Genes (17): ABCG5, ACADSB, ACOT12, APOA2, CA2, CERS4, DGAT2, LCLAT1, LIPF, LTA4H, OXSM, PIK3CB, PLA2G12A, PLPP1, PNLIPRP1, PPARA, UGT1A7

Column: 12944_2020_1390_MOESM1_ESM.xlsx-detail-Unnamed_38
Caption: lipid-specific keywords (fatty acyls, glycerolipids, glycerophospholipids, sphingolipids, sterol lipids, prenol lipids, saccharolipids, and polyketides), 2**1**  Additional file 1:
Genes (18): ABCG8, ACADM, ACADVL, ACOT13, CA4, CYP4F3, DGAT2L6, LIPG, LPCAT1, LPCAT4, PIK3CD, PLA2G6, PLPP2, PNLIPRP2, PPT1, PRKAA1, SGPP1, UGT1A6

Column: 12944_2020_1390_MOESM1_ESM.xlsx-detail-Unnamed_39
Caption: lipid-specific keywords (fatty acyls, glycerolipids, glycerophospholipids, sphingolipids, sterol lipids, prenol lipids, saccharolipids, and polyketides), 2**1**  Additional file 1:
Genes (18): ACAT1, ACOT2, AGPAT5, APOC3, CA6, DEGS1, ENPP6, LPCAT2, LPL, LTC4S, PECR, PIK3R1, PLA2G10, PLA2G4F, PLPP3, PRKAA2, SOAT1, UGT1A5

Column: 12944_2020_1390_MOESM1_ESM.xlsx-detail-Unnamed_40
Caption: lipid-specific keywords (fatty acyls, glycerolipids, glycerophospholipids, sphingolipids, sterol lipids, prenol lipids, saccharolipids, and polyketides), 2**1**  Additional file 1:
Genes (18): ACAT2, ACOT4, AGK, CBR1, DGAT1, ELOVL5, ETNK1, GPX8, ILK, LPCAT3, MBOAT1, PIK3R2, PLA2G12B, PLA2G2D, PLPP1, PRKAB1, STAR, UGT1A9
